Source: Rummagene, which extracts columns of genes from supplementary tables. Genes are given as human symbols even where the study used another organism, and not in the table's order.

Genes (23): BCL2, SYP, NKX3-1, TARP, NKX2-1, CHRNB2, POU3F2, SLC45A3, SOX2, INSM1, ASCL1, ACTL6B, CHGA, CELF3, S100A14, CHRNA2, KLK3, SRRM4, LMO3, AR, NAP1L2, SNAP25, PCSK1
Column: jci-134-179998-s173.xlsx-6F-Unnamed_0

Paper: PMC11405043
